Gene lists read by software from the paper's tables and supplementary files (Rummagene). Names were converted to human gene symbols, whatever the organism studied; row order is not kept.

Genes (12): PTPN11, ABL1, JUN, MAPK3, MCL1, AKT1, FOS, EGFR, CTNNB1, ESR1, HSPB1, ERBB2
Column: 13073_2021_Article_845.nxml--Gene
Caption: new options for personalized treatment decisions. We applied the “MTB report” methodology described in [6**3**]  Actionable genes identified by the MTB report workflowHSPB1ABL1AKT1ERBB2MAPK3CTNNB1EGFRJUNMCL1PTPN11FOSESR1

Genes (168): CCDC90B, TUBA1A, CSNK2A1, TGFBR2, CAV1, NCK1, STAT3, PFN1, ETS1, ZYX, DYNLL1, F2R, DAZAP2, YES1, YWHAH, EEF1G, NME1, PTPRF, RAC1, SVIL, UBE2I, PTPN11, COPS6, AKT1, HLA-A, CALM1, GRB2, CCL2, RPS27A, CD93, HNRNPK, CSNK2B, GNG11, HSP90B1, RASA1, UBA52, SUMO3, GGA1, UBC, MYC, NCOR2, ADD1, HSP90AB1, CDC42, SPARC, CRKL, PTK2, NUMB, ITGB1, SNRPD2, SIAH1, LGALS1, PCBP1, THBS1, XRCC6, ACTG1, CDKN1A, LASP1, ANXA2, ADAM15, CDC37, ANXA5, VIM, YWHAG, VCL, CDK2, TXN, SMAD3, ID1, ITGAV, MSN, SUMO2, ACP1, CSNK2A2, ITGB5, YWHAQ, HNRNPA2B1, MMP1, SGK1, GSTP1, ABL1, TUBB, EWSR1, ACVR1, HDAC1, C1QBP, KHDRBS1, HSPD1, TUBA1B, SMAD4, PCNA, KPNB1, CALM2, JUN, APP, ARRB1, NFKBIA, LAIR1, ACTN1, AXL, NFKB1, MAPK3, ACTB, GNAI2, HDAC2, RAC2, PRMT1, S100A10, IRAK1, COL4A1, ITGA5, CXCR4, SELE, FHL2, ARHGDIB, SHC1, CD44, CALM3, PTPN1, CTNNA1, PLCG1, ICAM2, CSK, NACA, FYN, HSPB1, CRK, CREB1, JAK1, PRKCD, HSP90AA1, HGS, SQSTM1, EZR, STAT1, CASP3, SRGN, MAPK1, PIN1, SNCA, SRC, GAPDH, MARCKS, EDF1, YWHAE, TGM2, UBB, TP53, CD151, BGN, CDH5, SAT1, PPP2CA, PECAM1, TYK2, CFL1, CD81, VCAM1, DAB2, EEF1B2, CREBBP, NONO, CDK1, CCND1, YWHAB, GNB1, ATF4, TFPI
Column: 13073_2021_845_MOESM2_ESM.xlsx-Subnetwork_genes_8_samples-Unnamed_0
Caption: which 105 genes were found in subnetworks of all eight test samples (Additional file **2**)  Additional file 2 Worksheet Subnetwork genes 8 samples provides identifiers and gene symbols of 167 subnetwork genes, in how many and in which samples they were selected. Worksheet Gene module enrichment presents results of Fisher test calculations comparing subnetwork gene sets to gene modules and DE gene sets. Each row contains data for a DE gene set or a gene module consisting of the total group size and column tripletts with p-value, adjusted p-value as well as the number of hits, respectively, observed in comparisons to the union of genes from 8 subnetworks, the set of genes occurring in the majority, the set of genes found in all of the subnetworks and each of the 8 samples. Highlighted are rows corresponding to green and turquoise gene modules, which were most often significantly associated with subnetwork gene sets (grey), adjusted p-values below 0.05 (red) and between 0.05 and 0.1 (yellow)

Genes (167): PTPN1, HSPB1, ITGA5, CFL1, ITGB1, CDC42, TYK2, PIN1, CALM2, NONO, C1QBP, NFKBIA, SMAD3, CRK, GAPDH, SNRPD2, COPS6, ACTG1, CDK1, CD44, ITGB5, YWHAB, EEF1G, CD93, MARCKS, PPP2CA, CDK2, ITGAV, ZYX, SGK1, VIM, SUMO3, PRMT1, SHC1, HSPD1, GGA1, STAT3, KPNB1, RPS27A, MMP1, CALM3, CD151, EDF1, MAPK1, UBB, CASP3, ANXA5, CSNK2A1, NCK1, PTPN11, SRGN, YWHAQ, CD81, KHDRBS1, EEF1B2, GNG11, SNCA, COL4A1, SUMO2, CREBBP, MAPK3, TUBA1B, VCAM1, TGM2, ATF4, MSN, NME1, GSTP1, XRCC6, UBC, IRAK1, STAT1, EZR, FYN, TFPI, CSK, NFKB1, ACTB, SMAD4, LAIR1, S100A10, PTPRF, HNRNPA2B1, CDC37, PTK2, TXN, SIAH1, PCNA, ARHGDIB, FHL2, CAV1, SQSTM1, DAZAP2, JUN, NUMB, CTNNA1, CDH5, CDKN1A, PECAM1, YWHAE, SRC, SAT1, BGN, SVIL, ACVR1, YWHAG, HDAC2, NCOR2, PRKCD, CXCR4, HNRNPK, CSNK2B, ADD1, HGS, F2R, HSP90B1, AXL, RAC1, DAB2, PFN1, YES1, CALM1, TUBB, ACTN1, CRKL, HLA-A, TUBA1A, YWHAH, CCDC90B, LASP1, CSNK2A2, UBE2I, GRB2, RASA1, ANXA2, THBS1, SPARC, SELE, VCL, GNB1, AKT1, DYNLL1, GNAI2, APP, ADAM15, ARRB1, ICAM2, EWSR1, NACA, TGFBR2, HSP90AB1, MYC, LGALS1, TP53, HDAC1, JAK1, PLCG1, ACP1, RAC2, ABL1, CCND1, PCBP1, CREB1, HSP90AA1, UBA52, ETS1, CCL2
Column: 13073_2021_845_MOESM2_ESM.xlsx-Subnetwork_genes_8_samples-Unnamed_1

Paper: PMC7953710
